Paper: PMC4652436
Gene lists read by software from the paper's tables and supplementary files (Rummagene). Names were converted to human gene symbols, whatever the organism studied; row order is not kept.

Column: 13104_2015_1485_MOESM1_ESM.xlsx-Master_Table_All_Genes-Unnamed_1; 13104_2015_1485_MOESM1_ESM.xlsx-Master_Table_All_Genes-Unnamed_14
Genes (339): ACTA1, ACTB, ACTG1, ADCY1, AIFM1, AK2, ALDH7A1, ALG11, ALG12, AMBN, ANKH, ANOS1, AP1S1, AP3D1, AQP1, AQP4, ASIC1, ASIC4, ASPA, ATOH1, ATP2B2, ATP6V1B1, ATRX, BCAP31, BDNF, BRAF, BSND, CABP2, CACNA1D, CASP3, CATSPER2, CCDC50, CD151, CDAN1, CDH23, CDKN2D, CEACAM16, CEMIP, CEMIP2, CEP89, CHD7, CHM, CHSY1, CIB2, CISD2, CKMT1A, CKMT1B, CLCNKA, CLCNKB, CLDN14, CLIC5, CLPP, CLRN1, CNGA1, COCH, COL11A2, COL1A1, COL2A1, COL4A3, COL4A4, COL4A5, COL4A6, COQ6, CRYM, CYBA, DCAF17, DCHS1, DEAF1, DIABLO, DIAPH1, DIAPH2, DICER1, DLD, DNAH11, DNMT1, DPH3, DSPP, DYNC2H1, EDN3, EDNRB, ELMOD3, ENPP1, EPHA4, EPHB1, EPHB2, EPS8, ERCC3, ESPN, ESRRB, EYA1, EYA4, F2, FGF22, FGF3, FGFR3, FOXC1, FOXI1, FRMD7, FUZ, GALE, GATA3, GBA1, GDF5, GFI1, GIPC3, GJA1, GJB2, GJB3, GJB6, GJC3, GPSM2, GRHL2, GRM7, GRXCR1, GRXCR2, GSDME, GTPBP3, HARS2, HDAC3, HGF, HMX2, HMX3, HOXA1, HSD17B4, HTR3A, IARS2, IGF1, ILDR1, IREB2, IRX5, ITGA8, ITM2B, JAG1, KARS1, KCNE1, KCNJ10, KCNMA1, KCNMB1, KCNN2, KCNQ1, KCNQ4, KCTD12, KIF5A, KIT, KNCN, LHFPL4, LHFPL5, LHX3, LOXHD1, LRP2, LRTOMT, MARVELD2, MCOLN2, MCOLN3, MERTK, MITF, MKX, MPZ, MRPS12, MSRB3, MT-ATP6, MT-CO1, MT-CO2, MT-CYB, MT-ND1, MT-ND6, MTAP, MTO1, MTTP, MYH14, MYH9, MYO15A, MYO1A, MYO3A, MYO6, MYO7A, NDP, NDUFB9, NDUFV3, NEUROD1, NF2, NLRP3, NMNAT1, NOG, NOX3, NRG3, OC90, OFD1, OMP, OPA1, OSBPL2, OTOA, OTOF, OTOG, OTOGL, OTOP1, OTOP2, OTOP3, OTOR, OTOS, P2RX2, P2RX4, PAFAH1B1, PAX3, PCDH15, PDSS1, PDZD7, PEX7, PHEX, PHYH, PICK1, PJVK, PLEKHB1, PLOD3, PMP22, PNPT1, POLD1, POLG, POLR3A, POU3F4, POU4F3, PRKAR1A, PRPS1, PRRX1, PTPRQ, QRFP, QRFPR, RAB40AL, RAB8B, RB1, RDX, RECQL4, RFXAP, RHAG, RHBG, RHCG, RHD, RMND1, RNF135, RPGR, RPS19, RUNX2, RYR1, RYR2, S1PR2, SALL1, SALL4, SCARB2, SDHD, SEL1L, SERAC1, SERGEF, SERPINB6, SHH, SHOX, SIX1, SKP1, SLC12A2, SLC12A7, SLC17A8, SLC19A2, SLC26A4, SLC26A5, SLC29A3, SLC45A2, SLC4A1, SLC4A11, SLC52A2, SLC52A3, SLC6A4, SLC9A1, SLC9A6, SLC9A9, SLITRK6, SMAD4, SMARCB1, SMPX, SMS, SNAI2, SOBP, SOX10, SOX2, SPINT2, SPRY2, SPTBN4, SRP72, STRC, SUCLA2, SYNE4, SYNJ1, TBC1D24, TBL1X, TBL1Y, TBX1, TBX10, TBX22, TCF12, TCF21, TCOF1, TECTA, TFAP2A, TFB1M, TFB2M, THRA, THRB, TIMM10, TIMM10B, TIMM13, TIMM8A, TIMM8B, TIMM9, TJP2, TK2, TMC1, TMC2, TMIE, TMPRSS3, TNC, TNFRSF11B, TPRN, TRIOBP, TRMU, TSPEAR, TUBA3C, TULP1, TYR, UBASH3A, UMODL1, UPF2, USH1C, USH1G, USH2A, VDR, VPS13B, WFS1, WHRN, WNT1, WNT3A, ZFAND5
